Gene lists read by software from the paper's tables and supplementary files (Rummagene). Names were converted to human gene symbols, whatever the organism studied; row order is not kept.

Genes (1247): AASS, ABCA8, ABCB8, ABO, ACAN, ACAP1, ACKR3, ACOX2, ACP3, ACSL4, ACSM1, ACSM3, ACSS1, ACSS3, ACTRT1, ACYP1, ADA2, ADAMTS1, ADAMTS12, ADAMTS16, ADAMTS5, ADGRG1, ADGRL2, ADRA2A, AGA, AGBL3, AGPAT4, AGRP, AHNAK, AIG1, AKAP12, AKNA, AKR1C1, AKR7A3, AKT2, ALCAM, ALDH2, ALG3, ALKAL2, ALOX5, AMER2, AMH, AMHR2, AMIGO2, AMOTL2, AMPD3, ANG, ANGEL2, ANK2, ANKRD18B, ANKRD22, ANKRD55, ANKRD6, ANKRD65, ANP32E, ANXA2, ANXA4, AP4S1, APAF1, APCDD1, APOBEC3C, APOBEC3F, APOBEC3G, APOC1, APOE, APOL1, APOL2, APOL3, APOL6, AR, ARHGAP42, ARHGEF2, ARHGEF4, ARHGEF40, ARID5B, ARLN, ARMC12, ARMCX1, ARMCX2, ARMCX3, ARMH2, ARPIN, ARRDC3, ARSD, ASB13, ASB6, ASS1, ATF4, ATM, ATP10D, ATP1A1, ATP1B2, ATP2B4, ATP7B, ATPSCKMT, ATXN7L3B, AXL, B2M, B3GNT7, BACE1, BACE2, BATF3, BBLN, BCAT1, BCKDHB, BCL2, BEX1, BEX2, BEX3, BEX4, BEX5, BICD1, BIN1, BIRC3, BLOC1S4, BLVRB, BMP3, BMP8A, BMPR2, BPNT2, BRAT1, BRD3OS, BRPF3, BST1, BST2, BTC, BTN2A1, BTN2A2, BTN3A1, BTN3A2, BTN3A3, C11orf96, C17orf100, C19orf47, C1QTNF7, C1R, C1RL, C1orf115, C1orf141, C1orf198, C2CD2, C3orf62, C4BPB, C7, C8orf48, C9orf50, CA11, CAB39L, CABLES1, CACHD1, CACNB3, CALCRL, CALD1, CALHM2, CALHM3, CAMK2N1, CAPS2, CARD16, CARD8, CARF, CASR, CAVIN1, CBLN3, CBX6, CCDC17, CCDC184, CCDC191, CCDC63, CCDC80, CCKBR, CCL22, CCND1, CCND2, CCNJL, CCNL1, CD200R1, CD22, CD276, CD44, CD63, CD74, CD99L2, CDC42SE1, CDCA7, CDH10, CDH11, CDK10, CDK4, CDO1, CENATAC, CEP126, CERS5, CFAP70, CFAP91, CFH, CFHR1, CFI, CFLAR, CFP, CHADL, CHCHD10, CHD3, CHL1, CHMP4C, CHRD, CHRM3, CHST11, CHST3, CHST8, CHUK, CIAO3, CIITA, CIMAP3, CLCF1, CLDN1, CLEC4M, CLHC1, CLIC1, CLIC6, CLN5, CLU, CMBL, CMTM3, CNN3, CNTN1, COL14A1, COL2A1, COL4A1, COL4A2, COL4A3, COL4A4, COL5A2, COL6A1, COMT, COQ10A, COQ6, COX7A1, CPB2, CPE, CPNE8, CPT2, CRACR2A, CREB3L1, CREB3L2, CREG2, CRIPTO, CRYAB, CRYL1, CSMD3, CST3, CTDSP1, CTNNAL1, CTPS2, CTSK, CTSO, CUL7, CYP11A1, CYP27C1, CYRIA, CYS1, CYSLTR2, CYYR1, D2HGDH, DAB2, DACH2, DACT1, DAG1, DAND5, DAPK1, DCAF10, DCAF8L2, DCLK1, DDAH1, DDAH2, DDB2, DDIT3, DDR2, DDX60, DENND10, DENND2A, DENND2D, DENND6A, DEPTOR, DGKH, DGKI, DHH, DHRS7, DLG3, DNAJB4, DNAJC12, DNASE1L3, DOCK10, DOCK5, DOCK8, DOK6, DPH7, DPP4, DPP7, DPYD, DPYSL3, DRAM1, DSC3, DSE, DSP, DTNA, DTX3, DTX3L, DUSP6, DYNLT3, ECE1, ECHDC2, EDNRB, EFEMP2, EFHD2, EFNA1, EFNB2, EFS, EGFR, EGR1, EGR2, EHD2, EID1, EID2B, ELF4, ELK1, ELMOD3, EMX2, ENC1, ENDOD1, ENO2, ENTPD7, EPB41L1, EPDR1, EPHA7, EPM2AIP1, EPN3, EPPK1, ERAP1, ERAP2, ERBB2, ERMAP, ESR1, EXPH5, F3, F5, F8, FADS2, FAM110C, FAM111A, FAM114A1, FAM13C, FAM168A, FAM219B, FAM221A, FAXC, FBN1, FBP1, FBXL20, FBXL6, FBXO4, FBXW5, FEZ1, FGF12, FGF2, FGFR1, FHL2, FILIP1L, FKBP11, FKBP7, FKBP9, FKRP, FLNA, FLRT2, FLRT3, FLVCR1, FMN2, FMNL2, FMOD, FOXL2, FOXL2NB, FOXN1, FOXP1, FRMD8, FRRS1L, FRY, FSCN1, FST, FSTL1, FTCD, FXYD6, FYCO1, FZD7, G0S2, GABBR1, GABRA5, GABRB2, GABRB3, GABRD, GALM, GALNT10, GALNT7, GAS6, GASK1B, GATA2, GATA4, GATA6, GATAD1, GATM, GBGT1, GBP1, GBP2, GBP3, GBP4, GBP5, GCOM1, GDF11, GDF5, GHR, GIMAP2, GINS3, GJA1, GJA5, GLMP, GLS, GLYATL1, GNAL, GNE, GNPAT, GOLM2, GOPC, GPC4, GPC5, GPD1L, GPR176, GPRASP1, GPRASP2, GPRC5B, GPRIN3, GPSM3, GPX3, GPX7, GPX8, GRAMD1B, GREM1, GRIK1, GRK5, GRXCR1, GSDMD, GSN, GSPT2, GSTA4, GUCY1A1, GUCY1A2, GUSB, GYPC, H2AZ1, H2BC21, H4C3, H6PD, HACD3, HACD4, HCN3, HCRTR1, HDAC5, HDAC6, HDAC7, HEG1, HEMK1, HES1, HEY1, HEYL, HHLA2, HINFP, HIVEP2, HK1, HK2, HLA-A, HLA-B, HLA-C, HLA-DOA, HLA-DPA1, HLA-DPB1, HLA-DRA, HLA-DRB1, HLA-E, HLA-F, HMGA2, HMOX1, HNMT, HNRNPA1, HOPX, HPGDS, HRH1, HS3ST1, HS6ST2, HSD3B7, HSPA1B, HTRA1, HUNK, HYAL3, IDS, IFI16, IFI27, IFI35, IFI6, IFIH1, IFIT1, IFIT3, IFIT5, IFITM2, IFITM3, IFT172, IGFBP2, IGFBP4, IGFBP5, IGFBP7, IGIP, IGSF1, IL11RA, IL15, IL6R, IL6ST, ING4, INHA, INHBB, INTS6L, IQCH, IQSEC3, IRF2, IRX5, ISYNA1, ITGA1, ITGA2, ITGAV, ITGB3, ITM2B, ITM2C, ITPA, ITPKB, ITPR2, IVNS1ABP, JADE2, JCAD, JMJD7-PLA2G4B, JUN, KANSL1L, KCNAB3, KCND1, KCNE3, KCNK1, KDSR, KEAP1, KHNYN, KIAA0040, KIAA1217, KIF1A, KIRREL1, KL, KLF3, KLF8, KLF9, KLHDC8A, KLHDC8B, KLHL3, KLHL4, KLRC4, KMT2A, KRCC1, KRT8, KRT80, L3HYPDH, L3MBTL1, L3MBTL4, LAMA1, LAMA4, LAMB2, LAMP5, LAYN, LDHB, LDLR, LEPR, LGALS1, LGALS3, LGALS3BP, LGALS4, LGR4, LHFPL6, LIMS2, LIN28B, LIN7A, LIPH, LIX1L, LNX1, LPAR6, LPP, LRATD1, LRFN5, LRP1, LRP10, LRRC19, LRRC8C, LRRK2, LRRN2, LTB4R2, LTBR, LURAP1L, LY6E, LY6G5C, MAG, MAGED2, MAGEF1, MAGEH1, MAGOHB, MAML1, MAMLD1, MANBA, MANEA, MAOA, MAOB, MAP1A, MAP3K12, MAP3K5, MAP3K7, MAPKAPK3, MARCKS, MARCKSL1, MARVELD1, MAST2, MBD6, MBNL2, MBNL3, MCFD2, MCMDC2, MDK, MEIS2, MELK, MFAP2, MFAP3, MGARP, MGAT4C, MICU3, MID1IP1, MIDN, MIGA2, MINAR1, MINK1, MIS12, MISFA, MKX, MLLT11, MMP28, MOB3C, MOBP, MOCS1, MOCS3, MORN4, MOV10, MPPED2, MPST, MR1, MRC2, MS4A8, MSANTD2, MSI2, MSRB3, MT1E, MT1F, MT2A, MT3, MTARC2, MTCL1, MTCL2, MTERF1, MTHFD1, MX1, MXRA7, MYC, MYCN, MYL6, MYL9, MYLK3, MYO10, MYOM3, MYRF, MYZAP, MZF1, N4BP2L1, NAAA, NAB2, NABP2, NAP1L2, NAV1, NBDY, NBPF14, NDN, NDP, NDRG2, NECTIN2, NEDD9, NEIL1, NELL2, NEMP2, NEU1, NFE2L1, NFE2L2, NFIC, NHLRC1, NID1, NINL, NIPAL2, NLGN3, NOTCH3, NOTCH4, NOX4, NR1H4, NR2E1, NR3C1, NRARP, NRP1, NRP2, NRSN2, NTRK2, NUDT7, NUTM2D, NYNRIN, OAS1, OAS3, OBSL1, OCIAD2, OLFML2A, OPTN, OR10G4, OR10S1, OR2T1, OR56B2, OSGIN1, OSGIN2, OVGP1, OXCT1, P2RX1, P2RX7, P3H3, P3H4, PABIR2, PABPC5, PAK3, PAPSS2, PARD3B, PARM1, PARP14, PARP6, PARP9, PBX1, PCDH17, PCDHA6, PCDHB12, PCED1B, PCYOX1, PCYT1B, PDE6C, PDE7B, PDGFA, PDGFC, PDGFRB, PDK4, PDZD2, PDZK1IP1, PEAK1, PEAR1, PEG3, PEPD, PF4, PFKM, PGBD4, PGLS, PGM1, PGRMC1, PHF11, PHGDH, PHLDA1, PIGF, PINLYP, PJA1, PJVK, PKD2, PKIA, PLAAT3, PLAAT4, PLAT, PLBD1, PLD1, PLEKHA2, PLEKHA4, PLEKHG4B, PLEKHH1, PLEKHH2, PLP2, PLPP5, PLS3, PLTP, PLVAP, PLXDC2, PLXNA2, PLXNB1, PLXNB2, PMEL, PMF1-BGLAP, POC1B-GALNT4, POGLUT1, POGLUT3, POLK, POMGNT1, PPARA, PPFIBP1, PPM1L, PPOX, PPP1R12B, PPP1R13L, PPP1R14A, PPP1R1A, PPP1R26, PPP1R9A, PPP2R3A, PPT1, PRDM5, PRH1, PRKACB, PRKAR2B, PRKCB, PRLR, PRMT6, PROCR, PROK1, PRR3, PRRX1, PRSS23, PRTFDC1, PRUNE2, PSAT1, PSEN2, PSMB8, PSMB9, PSME1, PTGDS, PTGER2, PTGER4, PTGIS, PTPN11, PTPN9, PTPRA, PTPRZ1, PURG, PWWP2B, PXMP4, PYCARD, QPRT, QTRT1, RAB13, RAB31, RAB34, RAB36, RAB3B, RAB7B, RAB9B, RABL6, RAD51AP2, RAD51D, RAD52, RALYL, RAMP1, RAP1A, RAP1GDS1, RAP2B, RASL11A, RASL12, RASSF4, RBMS1, RBP1, RCAN1, RCN1, RDH11, RECK, REEP6, REG3G, REPIN1, RFX5, RGL1, RGN, RGS10, RGS17, RGS3, RGS4, RGS8, RHBDD1, RHBDD3, RHBG, RHOB, RHOBTB1, RHOJ, RHOQ, RHOU, RIMS1, RIN2, RIPOR1, RNASE1, RNASEL, RNF150, RNF217, RNF5, RNFT1, RPL21, RPL23, RPL27A, RPL39L, RPRM, RPS15A, RPS27, RPS3, RRAD, RRAGD, RSAD1, RSAD2, RTL8B, RUVBL1, RWDD2B, S100A10, S100A11, S100A13, S100A16, S100A6, S1PR1, SAMD9, SAMD9L, SAPCD2, SAT2, SCD, SCD5, SCG5, SCGN, SCN3B, SCPEP1, SDC2, SDC4, SDF4, SEC22C, SEL1L3, SELENBP1, SELENOP, SELL, SEPTIN6, SERINC1, SERPINB1, SERPIND1, SERPINE2, SERPING1, SERPINH1, SERTAD4, SETD5, SETD7, SFRP4, SGCE, SGSH, SH3BGRL, SH3BP4, SH3PXD2A, SH3TC2, SHC4, SHFL, SHISAL2A, SIGLEC11, SIGLEC16, SIPA1L2, SLC15A2, SLC15A3, SLC16A1, SLC16A14, SLC16A4, SLC16A5, SLC16A9, SLC17A8, SLC1A4, SLC22A17, SLC24A1, SLC25A19, SLC25A28, SLC25A45, SLC26A11, SLC27A3, SLC27A6, SLC2A11, SLC2A14, SLC2A3, SLC2A4RG, SLC35B3, SLC36A4, SLC37A3, SLC38A1, SLC39A13, SLC40A1, SLC44A1, SLC44A2, SLC44A5, SLC46A1, SLC46A3, SLC51A, SLC52A3, SLC9C2, SLFN12, SLITRK4, SMARCA1, SMARCD3, SMIM10L2B, SMOC1, SMPDL3B, SMS, SNCA, SNX31, SNX32, SORL1, SOSTDC1, SOWAHC, SOX13, SOX4, SP100, SP4, SPARC, SPATA13, SPATA20, SPATA9, SPATC1, SPIRE1, SPO11, SPRR2F, SRC, SRPX, SSPN, ST6GAL2, ST6GALNAC2, ST6GALNAC4, ST8SIA6, STARD13, STAT6, STEAP2, STK32A, STKLD1, STMN3, STOM, STON1, STON2, STUM, SULF1, SULT1A1, SULT1C4, SUSD3, SUSD4, SV2C, SVIL, SYDE2, SYNE1, SYNPO, SYNPO2, SYT10, SYT11, SYT13, TAFA2, TAGAP, TANGO6, TAP2, TAPBP, TBCEL, TCEA3, TCEAL1, TCEAL2, TCEAL3, TCEAL6, TCEAL7, TCEAL9, TEAD2, TEKT2, TENM4, TET1, TFDP3, TGFBR2, TGIF1, THBS1, THEM4, THEMIS2, TIA1, TIMP1, TIMP2, TIMP3, TINAGL1, TLE5, TM4SF1, TMCO6, TMEM120A, TMEM144, TMEM150C, TMEM17, TMEM176A, TMEM176B, TMEM182, TMEM217, TMEM225, TMEM233, TMEM40, TMEM42, TMEM43, TMEM45A, TMEM47, TMEM61, TMEM62, TMEM68, TMEM98, TMSB10, TMSB4X, TNFRSF14, TNFRSF1A, TNNC2, TNNI3, TNS1, TNS2, TNS3, TOE1, TPBG, TPD52L1, TPGS1, TPM2, TPM4, TPPP3, TRABD2A, TRAK2, TRERF1, TRIM16, TRIM22, TRIM25, TRIM38, TRIM4, TRIM50, TRIM56, TRIM69, TRIP6, TRIQK, TRIT1, TRMT9B, TRNAU1AP, TRO, TRPC1, TRPM1, TSC22D3, TSHR, TSPO, TST, TTC23, TTC28, TTC8, TTLL3, TUBA1A, TUG1, TXNDC8, TYRO3, UBA7, UBE2L6, UBE2QL1, UCHL5, UNC80, UNC93A, URB2, USP13, UST, UTRN, VASH1, VASH2, VASN, VCAN, VDR, VEGFA, VIM, VIT, VN1R1, VPS26B, VSIG10, VSTM4, VWA2, VWA5A, VWC2, VWDE, WASF3, WDR31, WFDC13, WIPF3, WNT2B, WNT6, WT1, WWTR1, YAP1, ZBED11, ZBTB20, ZBTB4, ZC3HAV1, ZCCHC24, ZDHHC19, ZEB2, ZFYVE1, ZKSCAN1, ZMIZ1, ZNF117, ZNF160, ZNF211, ZNF213, ZNF260, ZNF275, ZNF286A, ZNF319, ZNF32, ZNF34, ZNF347, ZNF395, ZNF442, ZNF45, ZNF471, ZNF512, ZNF527, ZNF563, ZNF605, ZNF621, ZNF66, ZNF660, ZNF671, ZNF69, ZNF711, ZNF718, ZNF728, ZNF75D, ZNF774, ZNF780B, ZNF785, ZNF81, ZNF836, ZNF862, ZNHIT2, ZNRF3, ZPBP, ZSCAN12, ZSCAN32, ZSWIM5, ZSWIM6
Column: 41467_2024_51185_MOESM6_ESM.xlsx-SU_4C-child_primordial_vs_primary_set_4

Genes (918): AASS, ABHD15, ABHD4, ABO, ABRACL, ABTB1, ACOT9, ACSL4, ACSM3, ACSS2, ACSS3, ACTA1, ACTRT1, ADA2, ADAMTS1, ADAMTS5, ADGRB1, ADH1A, AFG2A, AGAP9, AGBL1, AGER, AGO3, AHCYL2, AHNAK, AIF1L, AIG1, AKAP12, AKAP14, AKAP3, ALCAM, ALDH2, ALOX5, ALS2CL, AMH, AMHR2, AMOTL2, ANG, ANGPTL2, ANKRD22, ANKRD55, ANP32E, ANXA4, APBB1, APOBEC3C, APOBEC3F, APOBEC3G, APOC1, APOL1, APOL6, ARFGAP1, ARHGAP28, ARHGAP40, ARHGEF4, ARID5A, ARID5B, ARLN, ARMCX1, ARMCX2, ARMCX3, ARMH1, ARNT2, ART5, ASAP3, ASB13, ASIC4, ASS1, ATG2A, ATP10D, ATP1A1, ATP2B4, AXL, B2M, B3GALT6, B3GNT7, B4GAT1, B9D1, BACE1, BACE2, BCL2, BCO2, BEX1, BEX2, BEX3, BEX4, BICD1, BICD2, BIK, BLVRB, BMP2, BMPR2, BPIFB1, BST2, BTBD6, BTN2A1, BTN3A1, C11orf87, C17orf100, C17orf75, C1QTNF7, C1R, C1RL, C1orf115, C1orf141, C1orf198, C2CD2, C3orf70, C6orf62, CALCRL, CALD1, CAP2, CAPNS1, CARD16, CARF, CASP1, CASP4, CASP8AP2, CATSPERB, CAVIN1, CBLN3, CBX6, CCDC157, CCDC17, CCDC184, CCDC187, CCDC89, CCKBR, CCL3L3, CCNG1, CCNJL, CD22, CD276, CD63, CDC42EP4, CDH9, CDKN2C, CDO1, CEACAM19, CENPN, CERS5, CFB, CFH, CFHR1, CFHR5, CFI, CFLAR, CFP, CHCHD10, CHMP4C, CHRM3, CHRNB1, CHRNB4, CHST14, CHST3, CIITA, CIMIP6, CKB, CLCN2, CLDN1, CLEC3A, CLEC4C, CLIC1, CLMP, CLPS, CMBL, CMTM3, CMTM7, CNN3, CNTFR, COL14A1, COL1A2, COL21A1, COL4A1, COL4A2, COL4A5, COL6A1, COL9A1, COMT, CRACR2A, CREB3L1, CREB3L2, CREG2, CRELD1, CRYAB, CSPG4, CSRNP3, CST3, CTDSP1, CTSK, CTSO, CUL7, CUL9, CUTA, CYB561, CYP24A1, CYP2A13, CYP4F11, CYS1, CYSLTR2, CYTIP, DACT1, DACT3, DAGLB, DALRD3, DCBLD2, DCK, DCLK1, DDAH2, DDX56, DDX60, DEFB125, DENND10, DGKB, DHH, DHTKD1, DMRTC2, DNAI4, DNAJC12, DNER, DOC2A, DOCK10, DPF3, DPYSL3, DRC8, DSEL, DSG2, DSG3, DSP, DSTYK, DTX3L, DUSP6, DYNLT3, ECE1, ECM1, EDNRB, EEF1A1, EFEMP1, EFEMP2, EFNA1, EFNA3, EFNB2, EFS, EGFR, EGR1, EHD2, EI24, EID1, ELAVL4, EMP1, EMX2, ENC1, ENO2, EPCIP, EPHA7, EPM2AIP1, EPOR, ERAP2, ERG28, ERVH48-1, ESR1, ESYT3, EXD1, F3, FAM110C, FAM114A1, FAM124B, FAM13C, FAM185A, FAM219A, FAM219B, FAM227A, FAXDC2, FBP1, FBXO11, FBXO17, FBXW9, FCGR2A, FDXACB1, FER, FGF17, FHL1, FHL2, FILIP1, FKBP9, FNDC5, FOXL2, FOXL2NB, FOXP3, FRMD8, FRRS1L, FST, FSTL1, FUCA2, FUOM, FUT9, FXYD6, FYCO1, G0S2, GAD2, GADD45G, GALNT7, GAS6, GASK1B, GATA4, GATA6, GATM, GBP2, GBP4, GDA, GJA1, GLT8D1, GMFG, GNAI2, GNAZ, GNB4, GNE, GNRHR, GOLM2, GPATCH11, GPATCH2L, GPC1, GPC4, GPR61, GPRASP1, GPRASP2, GPRIN1, GPRIN3, GPX3, GREM1, GRIK2, GRK5, GRXCR1, GSTA4, GSTO1, GUCY1B1, GUSB, H1-2, H3C6, H4C3, H6PD, HAMP, HAND2, HBQ1, HEATR6, HECTD4, HEG1, HES1, HEYL, HIF3A, HIPK4, HLA-A, HLA-B, HLA-C, HLA-DPA1, HLA-DRA, HLA-E, HNRNPA1, HPS4, HPSE, HRH1, HS1BP3, HS3ST1, HSD17B1, HSD3B7, HSPA1B, HSPB7, HSPG2, HTRA1, HUNK, ICAM2, IFI16, IFI27, IFI27L1, IFI35, IFI6, IFIH1, IFIT1, IFIT3, IFITM2, IFITM3, IFNGR2, IGDCC4, IGFBP2, IGFBP4, IGFBP5, IGFBP7, IL13, IL18, IL6R, ING1, INHBB, IRF2BP2, IRX2, ISYNA1, ITGA11, ITGA2, ITM2B, ITPR2, IVNS1ABP, IYD, JCAD, JPH2, JRKL, KANSL1L, KCNA5, KCNH2, KCNJ13, KCNJ5, KCNK1, KCNQ3, KCNV2, KDSR, KIAA1191, KIF1A, KIF21A, KIRREL1, KLF15, KLF3, KLHDC8A, KLHDC8B, KLHL29, KLHL4, KLRC4-KLRK1, KLRG1, KNL1, KRCC1, KRT33A, KRT8, KRT80, LAMA1, LAMB2, LAMP5, LANCL3, LCNL1, LDHB, LDLR, LDLRAD2, LGALS3, LGR4, LHX1, LHX8, LIAS, LIMS2, LIN7A, LIPH, LIX1L, LNP1, LOXL4, LPP, LRATD1, LRATD2, LRFN1, LRP1, LRP10, LRRC8C, LRRN2, LRRTM3, LTC4S, LURAP1L, LY6E, LYLDT1, LYPD5, MAGEA3, MAGEB6, MAGEF1, MAGEH1, MAMLD1, MAOA, MAOB, MAP3K5, MAP3K7, MAPKAPK3, MAPKBP1, MARCHF1, MARCKSL1, MARVELD1, MCFD2, MCIDAS, MDK, MDM2, MED30, MFAP2, MGARP, MGAT4A, MINAR1, MIS12, MKRN1, MLLT11, MLXIP, MOBP, MON1B, MORC4, MOV10, MPZ, MRC2, MROH5, MROH8, MSI2, MSMO1, MT1E, MT2A, MTARC1, MTHFD1, MTHFR, MTURN, MYCN, MYL9, MYLK3, MYO10, MYOT, N4BP2L1, NAB2, NAP1L2, NAV1, NAXD, NBDY, NDN, NDP, NEDD9, NFATC1, NFE2L1, NFE2L2, NFIB, NGEF, NHLRC1, NHLRC2, NIBAN1, NID1, NKAIN1, NKPD1, NLE1, NOTCH2NLC, NOTCH3, NPY1R, NRARP, NRIP1, NRP2, NRSN2, NSUN7, NT5C1A, NTN4, NUPR1, OBSL1, OCIAD1, OCIAD2, ODAD1, OPRD1, OR10S1, OR51D1, OR52I2, OR52N2, OR6Q1, ORAI3, P2RX7, P3H2, PADI4, PAK3, PAPOLG, PARD3B, PARM1, PARP3, PARP9, PCDH17, PCDHGB7, PCP4, PDE4B, PDGFA, PDGFB, PDK4, PDLIM4, PEG3, PEX11G, PGLS, PGRMC1, PHACTR1, PHACTR2, PHF23, PHPT1, PIH1D2, PIP4K2B, PKD2, PKD2L2, PKIA, PKP1, PLAAT3, PLAAT4, PLAAT5, PLD1, PLD6, PLEKHG4B, PLEKHH2, PLP2, PLPP5, PLS3, PLSCR1, PLTP, PLXDC2, PLXNA2, PODNL1, POGLUT2, POGLUT3, PPFIBP1, PPFIBP2, PPM1A, PPP1R13L, PPP1R14A, PPP1R1A, PPP1R26, PPP1R2C, PPT1, PRDX2, PRDX6, PRKACB, PRKAR2B, PROCR, PROK1, PROM1, PRR23B, PRR3, PRSS23, PSMB8, PTCRA, PTGDS, PTGER2, PTGES3L, PTPRZ1, PUS7L, PYCARD, PYROXD2, RAB31, RAB34, RAB3B, RABGGTA, RABL6, RACK1, RANBP6, RASSF1, RBAK, RBM3, RBP1, RCC1L, RCN1, REDIC1, REEP6, REP15, REST, RFC3, RFTN2, RGN, RGS10, RGS22, RGS8, RHOBTB1, RHOBTB3, RHOH, RHOXF1, RHOXF2, RIMS3, RIPOR1, RNASE1, RNF152, RNF217, RNF5, RPL27A, RPL3, RPS15A, RRAD, RRH, RSPH14, S100A13, S100A16, S100A6, S1PR1, SAMD10, SAMD3, SAMD9L, SAPCD2, SAT2, SBDS, SCD5, SCG5, SCGN, SCNN1B, SCUBE2, SDC2, SDC4, SDS, SEC11C, SEC14L1, SEC31A, SECTM1, SEMA4D, SERPINA10, SERPINE2, SERPINH1, SFRP1, SGCD, SH3BGRL, SH3BP4, SH3PXD2A, SH3TC2, SIAH3, SIGLEC11, SIPA1L2, SLC10A1, SLC16A1, SLC16A4, SLC16A9, SLC22A14, SLC22A31, SLC22A4, SLC23A1, SLC25A34, SLC25A38, SLC26A3, SLC29A2, SLC2A14, SLC2A4RG, SLC30A5, SLC34A2, SLC38A1, SLC38A11, SLC39A8, SLC40A1, SLC44A2, SLC44A5, SLC50A1, SLC6A17, SLC7A6OS, SLCO2A1, SLFN13, SMARCA1, SMOC1, SMPDL3B, SOCS5, SORL1, SOST, SOWAHC, SOWAHD, SOX4, SPARC, SPATA16, SPATA18, SPRR2F, SRPX, SSX2IP, STARD13, STEAP2, STEAP3, STON1, STON2, STX1B, SULT1C4, SUN3, SUSD3, SYCP1, SYDE2, SYNDIG1, SYNGR1, SYNJ2, SYNPO2, SYT11, TACR1, TAPBP, TAS2R30, TAX1BP3, TBC1D16, TBC1D19, TBCB, TCEA3, TCEAL2, TCEAL9, TCIRG1, TENM4, TGFBI, TGIF1, TIGD1, TIMD4, TIMP1, TIMP2, TINAGL1, TKTL1, TLR6, TM4SF1, TMEM121B, TMEM141, TMEM144, TMEM176A, TMEM176B, TMEM217, TMEM218, TMEM42, TMEM98, TMLHE, TMPPE, TMSB10, TMSB4X, TMTC1, TNFRSF8, TNFSF4, TNNI3, TNP2, TNS1, TNXB, TOM1L2, TRABD2A, TRANK1, TRAPPC2, TRERF1, TRIM16, TRIM22, TRIM34, TRIM4, TRIM50, TRIM52, TRIM56, TRIM72, TRIP4, TRIP6, TRIQK, TRMT10B, TRPC1, TSACC, TSC22D3, TSEN15, TSPAN31, TSPO, TSSK6, TST, TTC8, TUBA1A, TUG1, TULP2, TUNAR, TXLNB, TXNDC2, TYRO3, UBE2QL1, UCHL5, UCP2, UNC50, UNC93A, UST, UTRN, UTS2B, UVRAG, VASH1, VASH2, VASN, VEGFA, VIM, VIPAS39, VPS41, VSTM2L, VSTM4, VWC2, WASF3, WDR4, WDR6, WIPF3, WNT5B, WNT6, WRNIP1, WSB1, WT1, WWTR1, XIRP1, ZBED11, ZBED3, ZBTB1, ZBTB20, ZBTB26, ZBTB4, ZC3HAV1, ZEB2, ZFP36L1, ZFTA, ZGLP1, ZMYM6, ZNF134, ZNF222, ZNF254, ZNF268, ZNF275, ZNF283, ZNF286A, ZNF292, ZNF334, ZNF358, ZNF431, ZNF485, ZNF491, ZNF493, ZNF511, ZNF514, ZNF521, ZNF551, ZNF563, ZNF568, ZNF572, ZNF596, ZNF605, ZNF621, ZNF627, ZNF66, ZNF671, ZNF709, ZNF729, ZNF75A, ZNF75D, ZNF792, ZNF823, ZNF850, ZNF862, ZNRF3, ZSCAN1, ZSCAN12, ZSWIM5
Column: 41467_2024_51185_MOESM6_ESM.xlsx-SU_4C-child_primordial_vs_primary_set_5

Paper: PMC11339373 (part 8 of 11)
